Paper: PMC12703957
Source: Rummagene, which extracts columns of genes from supplementary tables. Genes are given as human symbols even where the study used another organism, and not in the table's order.

Column: mmc2.docx-4-VEP_gene
Genes (24): DNAJB4, SPDL1, IVD, MUC5B, DPP9, MUC2, MUC6, FAM13A, AKAP13, MYNN, SLC6A3, GMEB2, AXIN1, LAPTM4B, MAD1L1, GPR157, ATP11A, FUT3, TOLLIP, KANSL1, TERT, MCL1, DSP, KIF15

Column: mmc2.docx-4-Nearest_gene
Genes (29): BAHD1, DSP, ELFN1, TERT, RAD51, MYNN, KIF15, TOLLIP, HLA-B, DPP9, MCF2L, AXIN1, MATN2, MUC2, SPDL1, FAM13A, MUC5B, MCL1, SLC6A3, ZKSCAN1, KANSL1, KLHL25, GIPC2, MUSK, SLC2A5, MUC6, TNPO3, FUT3, GMEB2

Column: mmc2.docx-6-Worst_CS_gene
Genes (22): TERT, GMEB2, SLC6A3, LRRC34, KIAA1143, MCL1, DPP9, GIPC2, MAD1L1, TOLLIP, AP2A2, MUC5AC, FAM13A, IRF5, DSP, TIGD2, ZKSCAN1, GPR157, FUT6, ATP11A, LAPTM4B, AKAP13

Column: mmc2.docx-9-Gene
Genes (5): CTSS, MCL1, GOLPH3L, CTSK, HORMAD1
